Gene lists read by software from the paper's tables and supplementary files (Rummagene). Names were converted to human gene symbols, whatever the organism studied; row order is not kept.

Genes (11): ICOS KLRB1 PTPRC KIT CD19 PTGDR2 IL3RA CD8A FUT4 IL7R CD4
Column: viruses-16-00472.nxml-Table_1-Antigen

Paper: PMC10975322
